Paper: PMC6699321
Gene lists read by software from the paper's tables and supplementary files (Rummagene). Names were converted to human gene symbols, whatever the organism studied; row order is not kept.

Column: 8483765.f1.docx-0-Gene
Caption: Supplementary Table 1: primer pairs used for quantitative real-time polymerase chain analysis in this study  Click here for additional data file
Genes (5): TIMP1, MMP1, GAPDH, MMP9, MMP2
